Gene lists read by software from the paper's tables and supplementary files (Rummagene). Names were converted to human gene symbols, whatever the organism studied; row order is not kept.

Genes (8): UBE2G2 RNF144B WWP1 RNF14 FBXO15 UBE2E1 SKP1 FBXO9
Column: iovs-62-10-3_s002.xlsx-Sheet1-Gene
Caption: calculated using the 2–ΔΔCt method. The primers of mRNA and miRNA are shown in **Supplementary Table S1**  Supplement 2

Paper: PMC8340667
